Gene lists read by software from the paper's tables and supplementary files (Rummagene). Names were converted to human gene symbols, whatever the organism studied; row order is not kept.

Genes (679): ABCE1, ABCF1, ACTB, ACTL6A, ACTR10, ACTR2, ADSL, ADSS2, AFG2B, AHCY, AIRIM, ALG1, ALG14, ALG2, ANAPC2, ANAPC4, ANAPC5, AQR, ARCN1, ARIH1, ARL2, ATP2A2, ATP5F1A, ATP5F1B, ATP5F1C, ATP5F1D, ATP5MF-PTCD1, ATP5MG, ATP5PO, ATP6V0B, ATP6V0C, ATP6V1A, ATP6V1D, ATP6V1E1, ATR, AURKB, BANF1, BIRC5, BUB1B, BUB3, BUD23, BUD31, BYSL, CCNA2, CCNH, CCNK, CCT2, CCT3, CCT4, CCT5, CCT6A, CCT7, CCT8, CDC123, CDC16, CDC20, CDC27, CDC37, CDC5L, CDC73, CDK1, CDK7, CDK9, CDT1, CEBPZ, CENATAC, CENPA, CENPC, CFAP298, CFL1, CHAF1A, CHAF1B, CHEK1, CHERP, CHMP2A, CHMP6, CIAO1, CIAO2B, CIAO3, CINP, CKAP5, CLNS1A, CLP1, CLTC, CMPK1, CMTR1, CNOT3, COA5, COPA, COPB1, COPB2, COPS3, COPS6, COPZ1, COQ4, COX10, COX11, COX15, COX4I1, COX5B, COX6B1, CPSF1, CPSF2, CPSF3, CPSF4, CRNKL1, CSE1L, CTDP1, CTPS1, CTR9, CYCS, DAD1, DBR1, DCTN5, DDB1, DDOST, DDX10, DDX18, DDX20, DDX21, DDX27, DDX41, DDX47, DDX49, DDX55, DDX56, DGCR8, DHODH, DHPS, DHX15, DHX33, DHX37, DHX8, DHX9, DIMT1, DIS3, DKC1, DLST, DMAP1, DNAAF10, DNAJA3, DNAJC9, DNM2, DNMT1, DOLK, DONSON, DPAGT1, DTL, DTYMK, DYNC1I2, ECD, EEF2, EFTUD2, EIF2B1, EIF2B3, EIF2B5, EIF2S1, EIF2S2, EIF2S3, EIF3A, EIF3B, EIF3C, EIF3D, EIF3G, EIF3I, EIF4A3, EIF5A, EIF5B, EIF6, ELAC2, ELL, EPRS1, ERCC2, ERCC3, ERH, EXOSC2, EXOSC3, EXOSC4, EXOSC6, EXOSC7, EXOSC8, FARS2, FARSA, FARSB, FAU, FNTA, FNTB, FTSJ3, GABPA, GAPDH, GART, GEMIN5, GEMIN8, GFM1, GGPS1, GINS2, GINS3, GINS4, GMPPB, GMPS, GNL3, GPN3, GPS1, GRPEL1, GRWD1, GSPT1, GTF2B, GTF2H1, GTF2H2C, GTF2H4, GTF3A, GTF3C1, GTF3C2, GTF3C5, GTPBP4, GUK1, H2AC14, H2AC18, HARS1, HAUS1, HAUS5, HCFC1, HDAC3, HEATR1, HINFP, HJURP, HNRNPC, HNRNPK, HNRNPL, HNRNPU, HSD17B10, HSPA9, HSPD1, HUWE1, HYPK, IARS1, IGBP1, ILF3, IMP3, IMP4, INTS1, INTS3, INTS8, INTS9, IPO13, ISCU, ISG20L2, KANSL3, KARS1, KAT8, KIF11, KIF23, KPNB1, KRI1, KRR1, LARS1, LAS1L, LONP1, LRR1, LSG1, LSM11, LSM12, LSM2, LSM7, LTO1, LUC7L3, MAD2L1, MAGOH, MAK16, MARS2, MASTL, MCM3, MCM3AP, MCM4, MCM5, MCM7, MDN1, MED11, MED12, MED18, MED27, MED30, MEPCE, METTL16, MMS22L, MPHOSPH10, MRPL18, MRPL28, MRPL38, MRPL4, MRPL43, MRPL45, MRPL46, MRPL53, MRPL57, MRPS14, MRPS24, MRPS34, MSTO1, MTG2, MVK, MYBBP1A, MYC, NAA10, NAA38, NAA50, NAMPT, NAPA, NARS1, NAT10, NCBP1, NCBP2, NDC80, NDUFA13, NEDD8, NELFB, NHP2, NIP7, NKAP, NLE1, NMD3, NMT1, NOC4L, NOL10, NOL11, NOL6, NOL9, NOP16, NOP2, NOP56, NOP9, NPLOC4, NSA2, NSF, NUDC, NUDCD3, NUDT21, NUDT4, NUF2, NUP133, NUP155, NUP160, NUP214, NUP85, NUP88, NUP93, NUS1, NUTF2, NVL, NXF1, OGDH, OGT, ORC6, OSGEP, PABPC1, PAFAH1B1, PAICS, PAK1IP1, PCID2, PCNA, PFDN2, PFN1, PGAM1, PGGT1B, PGK1, PHB1, PHB2, PHF5A, PKMYT1, PLK1, PLRG1, PMPCA, PMPCB, PNKP, POLA2, POLR1A, POLR1B, POLR1C, POLR2A, POLR2B, POLR2C, POLR2D, POLR2E, POLR2G, POLR2H, POLR2I, POLR2L, POLR3A, POLR3C, POLR3H, POLR3K, POLRMT, POP1, POP5, PPA1, PPAN, PPAT, PPIL2, PPP2CA, PPP4C, PPWD1, PREB, PRELID1, PRELID3B, PRIM1, PRMT1, PRMT5, PRPF19, PRPF31, PRPF38A, PRPF38B, PRPF4, PRPF8, PSMA1, PSMA2, PSMA3, PSMA4, PSMA5, PSMA6, PSMA7, PSMB1, PSMB2, PSMB3, PSMB4, PSMB7, PSMC2, PSMC3, PSMC5, PSMC6, PSMD1, PSMD11, PSMD12, PSMD13, PSMD14, PSMD3, PSMD4, PSMG3, PTPA, PTPN23, PUF60, PWP2, RABGGTB, RACGAP1, RACK1, RAD21, RAD51C, RAD51D, RAE1, RAN, RANGAP1, RARS2, RBBP6, RBM14, RBM17, RBM8A, RBMX, RBX1, RCC1, RCL1, RFC2, RFC4, RFC5, RFK, RHEB, RIOK2, RMP64, RNF20, RNGTT, ROMO1, RPA1, RPA2, RPF2, RPL10A, RPL11, RPL12, RPL13, RPL14, RPL18, RPL18A, RPL19, RPL23, RPL24, RPL27, RPL27A, RPL3, RPL30, RPL35, RPL35A, RPL36, RPL37A, RPL4, RPL6, RPL8, RPLP0, RPLP1, RPLP2, RPP21, RPP38, RPS11, RPS12, RPS13, RPS15A, RPS16, RPS18, RPS19, RPS2, RPS20, RPS21, RPS23, RPS3, RPS4X, RPS5, RPS6, RPS7, RPS8, RRM1, RRP1, RRP12, RRS1, RTCB, RUVBL2, SACM1L, SAE1, SAMM50, SAP18, SARS2, SART3, SBNO1, SDAD1, SDHC, SEC13, SEH1L, SF1, SF3A2, SF3A3, SF3B1, SF3B2, SF3B3, SF3B5, SKIC8, SKP1, SLC35B1, SLU7, SMC1A, SMC2, SMC4, SMU1, SNAPC1, SNAPC2, SNAPC4, SNRNP200, SNRNP25, SNRNP27, SNRNP35, SNRNP70, SNRPA1, SNRPD1, SNRPD2, SNRPD3, SNRPF, SNU13, SNW1, SPC24, SPC25, SPOUT1, SRBD1, SRP19, SRRM1, SRRT, SRSF1, SRSF2, SRSF3, SRSF7, SS18L2, SSU72, SUPT5H, SUPT6H, SUPV3L1, SYMPK, SYS1, TAF1B, TAF6, TANGO6, TARS1, TBCD, TBL3, TCP1, TELO2, TFAM, TFRC, THOC2, THOC3, THOC5, TICRR, TIMM10, TIMM13, TIMM23, TIMM44, TMEM258, TNPO3, TOMM22, TOMM40, TONSL, TOP1, TOP2A, TPT1, TPX2, TRAPPC1, TRAPPC3, TRIAP1, TRMT112, TRMT5, TRNAU1AP, TRRAP, TSLIG1, TSR1, TTC1, TTC27, TTI1, TTI2, TUBB, TUBG1, TUBGCP2, TUBGCP3, TUBGCP6, TUFM, TUT1, TXN, TXNL4A, U2AF1, U2AF2, UBA1, UBA52, UBE2L3, UBE2M, UBE2N, UBL5, UBTF, UPF1, UPF2, UQCRC1, UQCRFS1, UROD, USP39, USP5, USPL1, UTP15, UTP20, UTP23, UTP25, UTP4, UXT, VARS1, VARS2, VCP, VPS25, VPS28, WARS1, WDR12, WDR25, WDR3, WDR33, WDR43, WDR70, WDR74, WDR75, WDR77, WEE1, XAB2, XPO1, XRCC6, YARS1, YARS2, YJU2, YRDC, ZBTB35, ZMAT5, ZNF574, ZPR1
Column: JCB_202205117_TableS1.xlsx-List_of_core_essential_genes-AARS
Caption: a per-gene basis in PPP6C KO compared with parental cells (Fig. 2 C and **Table S1**)  is a genome-wide CRISPR screening summary data table  Click here for additional data file

Genes (680): ABCE1, ABCF1, ACTB, ACTL6A, ACTR10, ACTR2, ADSL, ADSS2, AFG2B, AHCY, AIRIM, ALG1, ALG14, ALG2, ANAPC2, ANAPC4, ANAPC5, AQR, ARCN1, ARIH1, ARL2, ATP2A2, ATP5F1A, ATP5F1B, ATP5F1C, ATP5F1D, ATP5MG, ATP5PO, ATP6V0B, ATP6V0C, ATP6V1A, ATP6V1D, ATP6V1E1, ATR, AURKB, BANF1, BIRC5, BUB1B, BUB3, BUD23, BUD31, BYSL, CCNA2, CCNH, CCNK, CCT2, CCT3, CCT4, CCT5, CCT6A, CCT7, CCT8, CDC123, CDC16, CDC20, CDC27, CDC37, CDC5L, CDC73, CDK1, CDK7, CDK9, CDT1, CEBPZ, CENATAC, CENPA, CFAP298, CFL1, CHAF1A, CHAF1B, CHEK1, CHERP, CHMP2A, CHMP6, CIAO1, CIAO2B, CIAO3, CINP, CKAP5, CLNS1A, CLP1, CLTC, CMPK1, CNOT3, COA5, COPA, COPB1, COPB2, COPS3, COPS6, COPZ1, COQ4, COX10, COX11, COX15, COX4I1, COX5B, COX6B1, CPSF1, CPSF2, CPSF3, CPSF4, CRNKL1, CSE1L, CTDP1, CTPS1, CTR9, CYCS, DAD1, DBR1, DCTN5, DDB1, DDOST, DDX10, DDX18, DDX20, DDX21, DDX27, DDX41, DDX47, DDX49, DDX55, DDX56, DGCR8, DHODH, DHPS, DHX15, DHX33, DHX37, DHX8, DHX9, DIMT1, DIS3, DKC1, DLST, DMAP1, DNAAF10, DNAJA3, DNAJC9, DNM2, DNMT1, DOLK, DONSON, DPAGT1, DTL, DTYMK, DYNC1I2, ECD, EEF2, EFTUD2, EIF2B1, EIF2B3, EIF2B5, EIF2S1, EIF2S2, EIF2S3, EIF3A, EIF3B, EIF3C, EIF3D, EIF3G, EIF3I, EIF4A3, EIF5A, EIF5B, EIF6, ELAC2, ELL, EPRS1, ERCC2, ERCC3, ERH, EXOSC2, EXOSC3, EXOSC4, EXOSC6, EXOSC7, EXOSC8, FARS2, FARSA, FARSB, FAU, FNTA, FNTB, FTSJ3, GABPA, GAPDH, GART, GEMIN5, GEMIN8, GFM1, GGPS1, GINS2, GINS3, GINS4, GMPPB, GMPS, GNL3, GPN3, GPS1, GRPEL1, GRWD1, GSPT1, GTF2B, GTF2H1, GTF2H2C, GTF2H4, GTF3A, GTF3C1, GTF3C2, GTF3C5, GTPBP4, GUK1, H2AC14, H2AC18, HARS1, HAUS1, HAUS5, HCFC1, HDAC3, HEATR1, HINFP, HJURP, HNRNPC, HNRNPK, HNRNPL, HNRNPU, HSD17B10, HSPA9, HSPD1, HUWE1, HYPK, IARS1, IGBP1, ILF3, IMP3, IMP4, INTS1, INTS3, INTS8, INTS9, IPO13, ISCU, ISG20L2, KANSL3, KARS1, KAT8, KIF11, KIF23, KPNB1, KRI1, KRR1, LARS1, LAS1L, LONP1, LRR1, LSG1, LSM11, LSM12, LSM2, LSM7, LSM8, LTO1, LUC7L3, MAD2L1, MAGOH, MAK16, MARS1, MARS2, MASTL, MCM3, MCM3AP, MCM4, MCM5, MCM7, MDN1, MED11, MED12, MED18, MED27, MED30, MEPCE, METTL16, MMS22L, MPHOSPH10, MRPL18, MRPL28, MRPL38, MRPL4, MRPL43, MRPL45, MRPL46, MRPL53, MRPL57, MRPS14, MRPS24, MRPS34, MSTO1, MTG2, MVK, MYBBP1A, MYC, NAA10, NAA50, NAMPT, NAPA, NARS1, NAT10, NCBP1, NCBP2, NDC80, NDUFA13, NEDD8, NELFB, NHP2, NIP7, NKAP, NLE1, NMD3, NMT1, NOC4L, NOL10, NOL11, NOL6, NOL9, NOP16, NOP2, NOP56, NOP9, NPLOC4, NSA2, NSF, NUDC, NUDCD3, NUDT21, NUDT4, NUF2, NUP133, NUP155, NUP160, NUP214, NUP85, NUP88, NUP93, NUS1, NUTF2, NVL, NXF1, OGDH, OGT, ORC6, OSGEP, PABPC1, PAFAH1B1, PAICS, PAK1IP1, PCID2, PCNA, PFDN2, PFN1, PGAM1, PGGT1B, PGK1, PHB1, PHB2, PHF5A, PKMYT1, PLK1, PLRG1, PMPCA, PMPCB, PNKP, POLA2, POLR1A, POLR1B, POLR1C, POLR2A, POLR2B, POLR2C, POLR2D, POLR2E, POLR2G, POLR2H, POLR2I, POLR2L, POLR3A, POLR3C, POLR3H, POLR3K, POLRMT, POP1, POP5, PPA1, PPAN, PPAT, PPIL2, PPP2CA, PPP4C, PPWD1, PREB, PRELID1, PRELID3B, PRIM1, PRMT1, PRMT5, PRPF19, PRPF31, PRPF38A, PRPF38B, PRPF4, PRPF8, PSMA1, PSMA2, PSMA3, PSMA4, PSMA5, PSMA6, PSMA7, PSMB1, PSMB2, PSMB3, PSMB4, PSMB7, PSMC2, PSMC3, PSMC5, PSMC6, PSMD1, PSMD11, PSMD12, PSMD13, PSMD14, PSMD3, PSMD4, PSMG3, PTPA, PTPN23, PUF60, PWP2, QARS1, RABGGTB, RACGAP1, RACK1, RAD21, RAD51C, RAD51D, RAE1, RAN, RANGAP1, RARS2, RBBP6, RBM14, RBM17, RBM8A, RBMX, RBX1, RCC1, RCL1, RFC2, RFC4, RFC5, RFK, RHEB, RIOK2, RMP64, RNF20, RNGTT, ROMO1, RPA1, RPA2, RPF2, RPL10A, RPL11, RPL12, RPL13, RPL14, RPL18, RPL18A, RPL19, RPL23, RPL24, RPL27, RPL27A, RPL3, RPL30, RPL35, RPL35A, RPL36, RPL37A, RPL4, RPL6, RPL8, RPLP0, RPLP1, RPLP2, RPP21, RPP38, RPS11, RPS12, RPS13, RPS15A, RPS16, RPS18, RPS19, RPS2, RPS20, RPS21, RPS23, RPS3, RPS4X, RPS5, RPS6, RPS7, RPS8, RRM1, RRP1, RRP12, RRS1, RTCB, RUVBL2, SACM1L, SAE1, SAMM50, SAP18, SARS1, SARS2, SART3, SBNO1, SDAD1, SDHC, SEC13, SEH1L, SF1, SF3A2, SF3A3, SF3B1, SF3B2, SF3B3, SF3B5, SKIC8, SKP1, SLC35B1, SLU7, SMC1A, SMC2, SMC4, SMU1, SNAPC1, SNAPC2, SNAPC4, SNRNP200, SNRNP25, SNRNP27, SNRNP35, SNRNP70, SNRPA1, SNRPD1, SNRPD2, SNRPD3, SNRPF, SNU13, SNW1, SPC24, SPC25, SPOUT1, SRBD1, SRP19, SRRM1, SRRT, SRSF1, SRSF2, SRSF3, SRSF7, SS18L2, SSU72, SUPT5H, SUPT6H, SUPV3L1, SYMPK, SYS1, TAF1B, TAF6, TANGO6, TARS1, TBCD, TBL3, TCP1, TELO2, TFAM, TFRC, THOC2, THOC3, THOC5, TICRR, TIMM10, TIMM13, TIMM23, TIMM44, TMEM258, TNPO3, TOMM22, TOMM40, TONSL, TOP1, TOP2A, TPT1, TPX2, TRAPPC1, TRAPPC3, TRIAP1, TRMT112, TRMT5, TRNAU1AP, TRRAP, TSLIG1, TSR1, TTC1, TTC27, TTI1, TTI2, TUBB, TUBG1, TUBGCP2, TUBGCP3, TUBGCP6, TUFM, TUT1, TWNK, TXN, TXNL4A, U2AF1, U2AF2, UBA1, UBA52, UBE2L3, UBE2M, UBE2N, UBL5, UBTF, UPF1, UPF2, UQCRC1, UQCRFS1, UROD, USP39, USP5, USPL1, UTP15, UTP20, UTP23, UTP25, UTP4, UXT, VARS1, VARS2, VCP, VPS25, VPS28, WARS1, WDR12, WDR25, WDR3, WDR33, WDR43, WDR70, WDR74, WDR75, WDR77, WEE1, XAB2, XPO1, XRCC6, YARS1, YARS2, YJU2, YRDC, ZBTB35, ZMAT5, ZNF574, ZPR1
Column: JCB_202205117_TableS1.xlsx-List_of_core_essential_genes-HGNC_20
Caption: a per-gene basis in PPP6C KO compared with parental cells (Fig. 2 C and **Table S1**)  is a genome-wide CRISPR screening summary data table  Click here for additional data file

Paper: PMC10041653
